Paper: PMC12450470
Gene lists read by software from the paper's tables and supplementary files (Rummagene). Names were converted to human gene symbols, whatever the organism studied; row order is not kept.

Column: joces-138-264242-s1.pdf-9-ENSG00000092929; joces-138-264242-s1.pdf-9-UNC13D
Genes (30): TMPRSS11F, RBBP8NL, PLA2G4E, ELF3, ATG9B, SPRR2A, SOWAHB, EPHX3, MAB21L4, KRT80, TGM1, NECTIN4, SULT2B1, SNCB, SPRR2D, RNF223, SPRR2E, KALRN, CRCT1, SCNN1D, KLK12, IL36RN, SLC5A1, GRHL1, PRR9, NCCRP1, FGD3, ANKRD22, FOXN1, PLEKHA7

Column: joces-138-264242-s1.pdf-11-Gene
Genes (10): OVOL1, GRHL3, TGM1, WNT5A, PPL, TGFBI, GRHL1, ZNF750, TBP, VIM
